Source: Rummagene, which extracts columns of genes from supplementary tables. Genes are given as human symbols even where the study used another organism, and not in the table's order.

Genes (6): BAG6, C6orf47, CLIC1, GPANK1, PEG3, PRB3
Column: idr-16-1913.nxml--Isolate
Caption: and PW2 were susceptible to β-lactam drugs, including carbapenems. These results are summarized in **Table 1**  Molecular Characteristics of Isolated KPNblaKPCG1G2G3G4G5G6PW1PW2PW3

Paper: PMC10072333
